Gene lists read by software from the paper's tables and supplementary files (Rummagene). Names were converted to human gene symbols, whatever the organism studied; row order is not kept.

Genes (156): CYP1A2, PGR, RARA, ERCC4, PHOSPHO1, MAOA, FABP4, HTR1B, CNR1, TYR, ALOX15, RXRA, PRKCA, COMT, POLB, UTS2R, PLA2G2A, LDLR, NR3C1, PHLPP2, PTPN1, PLG, NR1H2, NR1H3, CTBP2, IGF1R, TRPV1, EP300, PARP1, KCNMA1, CDC25A, HDAC3, BCHE, THRB, FEN1, CYP19A1, MMP9, CYP2C9, DNMT1, CASP9, STS, PRKCD, PPARG, ESRRB, ALK, HSD17B1, CDC25B, RORC, AR, CHRM3, ERCC1, HSD17B3, SRD5A2, PTGS1, PTK2, TBXA2R, MAOB, PTPN2, CDK1, MCL1, PRSS1, SRD5A1, CYP2C19, HTR5A, PABPC1, ESRRA, LCK, CA1, FOLH1, STAT1, F2, ADCY10, DNTT, KIF11, HTR2C, PRTN3, RARB, CLK1, SHH, UQCRB, FFAR1, PIN4, KCNH2, CYP24A1, ESR1, MMP13, HDAC1, SRC, PRKCG, MB, CHRM1, AXL, DPP4, KDM3A, CA9, ABCG2, CA6, PTPRC, AKR1C3, NEK2, TLR9, FABP3, DHFR, KAT2B, AHR, HGFAC, PLAU, KLKB1, PTGFR, CNR2, SIGMAR1, GSK3A, MET, PLEC, KDR, SERPINE1, ESR2, SHBG, PCNA, NOS3, TRPM8, NQO2, GPR55, FLT1, ALOX12, BCL2L1, RAC1, MIF, XBP1, FYN, ALOX5, AKR1C1, MYLK, PRKCE, PPID, RXRB, MITF, ALDH5A1, MGLL, ELAVL1, PPARA, GPER1, SLC22A2, HDAC6, HRH3, RORA, EGFR, MMP2, AKR1C2, GABRB2, HSP90AA1, PTGS2, HNF4A, HTR2B, WDR5, FDFT1
Column: 12672_2025_3995_MOESM3_ESM.xlsx-Summary-Key_gene

Genes (693): CPT1A, PRKCG, TRPV4, SLC22A3, GSTO1, FLT3, MYLK, LCK, STAT3, PTK2B, MAOB, MAPK1, PLAT, PDE7A, LSS, CHRNA9, PTPN6, FKBP1A, ADRB3, FAAH, PSMD1, PDK1, PNMT, PRKCA, MPO, HMGCR, ERBB2, SEM1, ALDH5A1, HTR1B, ABAT, MLYCD, CXCR2, NR2E3, GRIN1, PHLPP2, L3MBTL1, SHH, YARS1, NR3C2, PARP14, PDE2A, LTA4H, ITGB1, ALOX15, GPBAR1, CLK4, ADRA1D, CTRC, HTR7, HSP90AA1, CREBBP, KCNMA1, PTGER3, KDM3A, PIK3R1, HTR6, EPAS1, KCNK2, FRK, SYK, PTGIR, MB, RAPGEF4, KCNK9, PSMC2, MAP3K11, HDAC2, NPY1R, SLC18A3, FURIN, HTR1E, SCN4A, NUDT1, HRH2, DRD2, CTBP2, AADAT, PLK4, PSMD11, IKBKB, SLC6A2, PRKCE, CYP2D6, RELA, PLD1, MAOA, SLC22A2, TRAP1, PRKCQ, ADCY10, PIK3CD, PTK2, HTR2C, UTS2R, PLA2G7, HSD11B2, PCSK7, LTB4R, CRYAB, PSMD4, CTSL, TRPV1, MAPK14, MMP2, TAAR1, SERPINE1, XDH, ESRRG, GPR35, ELAVL1, PABPC1, EDNRB, CTSB, ESRRA, MMP14, AKR1B1, MNAT1, SERPINA6, GAK, ADRA1B, FABP3, FASN, PCSK1, NR1I2, FAP, CYP2J2, KIT, MMP1, HTR1D, SOAT1, RORC, NEU3, FABP2, SLCO1B1, PDE4A, FDFT1, GRIN2A, HTR2B, PSMD3, YWHAG, GRB2, MMP15, F2R, TTL, CDKN1A, SAT1, AHR, HTR3A, PRSS2, IGF1R, HSD17B7, CMA1, PDE3A, PTGER2, HTR1A, MTNR1A, KYAT3, ERCC4, SLC6A4, ST14, TUBB2B, BACE2, IARS1, PSMB2, DDAH1, HSD17B3, SCD, ITGA4, RARB, NMUR2, GCGR, AKR1C3, PPID, PROC, PTPRC, PLA2G2A, PTGER4, CCND2, ADRA1A, RPS6KA2, CA1, CHEK2, SLC5A2, HGFAC, ADRA2B, PSMC3, PRTN3, L3MBTL3, TNK2, BCL2, EPHX2, CDC25A, TUBB1, G6PD, FABP5, ITGA2, CA13, CCR5, CDK4, S1PR1, STAT1, CHRM1, PDE10A, IDO1, FGFR1, HSF1, HRH3, ACHE, F10, PTGFR, PYGL, NLRP3, GIPR, PIN4, CES2, TOP2A, AVPR2, CA3, FYN, TOP1, PPARG, CYP2C9, PIM3, PSMD2, PPARD, SNCA, PLA2G1B, KDM1A, ITGB3, PPP2CA, ZAP70, MTNR1B, REN, F9, HCRTR2, SAE1, PDE4B, BCL2L1, STAT6, INSR, PTAFR, PSMB1, PSMC5, DDX3X, CNR1, PIK3CA, CHRM5, OPRM1, P2RX2, SCN2A, PLIN1, KCNA3, CA7, GPR55, CDK1, JUN, SLC6A13, ERAP1, ATP4A, NFATC1, LDLR, SHBG, IL6, ERCC1, BRD4, HDAC4, PRSS1, PSMD13, PKN2, PTGS1, POLA1, ICMT, RXRB, KCNK3, OPRL1, CCR1, CYP3A4, ALOX5, ABCB1, MITF, TYR, FNTB, SIGMAR1, ALDH1A1, CA9, CYP27A1, AR, CELA1, PDGFRB, ADORA2B, PRKCH, CBR1, ABCG2, ATP2A1, COXFA4, PARP3, GLUL, HSD17B2, PGGT1B, CD81, PTPN2, NOX1, KDR, CCND1, RHOA, TACR1, JAK1, CHRNB4, MST1R, TUBA1A, GABRB2, CCR2, PSMD7, GPR18, EBP, ABL1, PTGDR, RIPK2, HTR5A, MCL1, VDR, ERAP2, TGM2, TACR2, F3, ROCK2, CA5B, ADRB2, CYP1A2, PCSK5, SMN2, CHRNA4, BRS3, LNPEP, DHCR7, VAV1, EPHX1, LPAR3, MERTK, ADRM1, ABCC4, PPIA, UGT2B7, GALR1, FABP1, PDE4C, ASF1A, ADAM17, PARP10, PGR, SLC22A1, TYMP, CYP26A1, PPIB, SCN8A, CACNA1G, SULT1E1, DHODH, NR1H3, RAC1, MAPK9, RPS6KA5, PIM1, AXL, GALR3, CHRNA7, METAP2, NR1H2, HDAC7, HPRT1, RXRG, TNFRSF1A, EBPL, NTRK1, SF3B3, PDCD4, CTSG, PSMC4, NTRK2, ESRRB, XBP1, CA2, PTGDR2, CYP19A1, NTRK3, PLEC, AKR1C1, MET, SREBF2, CA12, MAP2K1, PTGER1, AVPR1A, CASP9, EZH2, ADRB1, RORA, MYOC, PTPN1, KNG1, HSD11B1, ATP12A, NR3C1, FFAR1, SLC5A4, MEN1, GP6, S1PR4, ROCK1, CES1, CTSK, BCHE, MGLL, PRKG1, PDPK1, ACR, CA5A, NQO2, ADORA3, TAS1R1, CCNC, IL1B, ATP4B, MAPK11, TAS1R2, PPP1CC, THRB, ALPI, PCNA, CYP21A2, DUS3L, CCNB1, MMP16, KCNJ1, SENP7, UQCRB, CHRNA10, GPER1, MT-CO2, MAPT, ESR2, S100B, DRD1, NAALAD2, CHRM2, TACR3, EP300, SCN5A, ALOX12, PNP, ACVR1, TAS1R3, CYP2C19, QPCT, PARP2, SLC6A9, PPARA, UPP1, F2RL1, CYSLTR1, MAPK3, SMN1, ACACB, AGTR1, RARA, SLC18A2, COMT, ICAM1, CDC25B, FADS1, PDE5A, NOS2, AKT1, KCNH2, TBXA2R, CA4, POLI, BACE1, SRC, SLC6A3, PCSK2, PTPN11, TNF, GRM2, CYP51A1, MAPK10, BDKRB1, KCNH6, TKT, SLC10A2, STS, RBP4, HAO1, FDPS, PTGS2, HNF4A, GABRD, TYK2, CTSD, MAPK7, HDAC3, NR1I3, CYP26B1, TADA2A, NR1H4, NPC1L1, PIM2, SLC33A1, BTK, PLIN5, CA14, CLK1, OPRD1, KLKB1, PTPRF, EPHA3, HCRTR1, ADRA2A, CXCR1, F13A1, MMP9, SCN9A, QDPR, THRA, SRD5A1, DRD3, CDK5, GLI1, CSF1R, FGF2, P2RX4, AKR1B10, CHKA, DRD5, UBA2, DNTT, KCNQ1, ITGB2, ACP1, HSD17B1, TYRO3, ADORA1, AOC3, PRKCD, FNTA, RARG, P2RX1, ALK, PARP1, SIRT1, AGTR2, TADA2B, MIF, SLC5A1, PSMD8, TP53BP1, HSD3B1, FEN1, NOS3, PLD2, PSMD12, EDNRA, GSK3A, ALOX5AP, SLC47A1, CHEK1, PDE4D, HDAC8, EPHA5, PREP, NCOR1, CNR2, NOS1, EGFR, GRIN2B, F2, GLP1R, DRD4, MMP3, GRK2, TERT, MAP4K4, HDAC1, RASGRP3, SRD5A2, RXRA, CCND3, CYP17A1, HDAC6, PTGES, PLA2G4B, PSMB5, PLAU, CHRM3, MCHR1, HRH1, DPYD, P2RX3, IGFBP5, LANCL2, TLR9, JAK2, GSK3B, RPS6KB1, S1PR2, CYP24A1, GFER, CDK2, DPP4, RCOR1, SIRT2, CCR3, CCNE1, PSMD6, RAF1, TBXAS1, CHRNA3, GLRA2, KCNA5, PRKCB, CA6, APP, DPP7, CHRM4, CHRNB2, WDR5, HNMT, PDE3B, ADRA2C, ELANE, NEK2, CYP1B1, KCNB2, FOLH1, ITGA2B, GRM6, LTB4R2, PLG, FABP4, HTR2A, TRPM8, OPRK1, RET, GHSR, POLB, VCAM1, MMP26, DHCR24, DNMT1, SLC29A1, HSP90AB1, CASR, IMPDH2, ITGAL, ATP6V1B2, CRHR1, NPY5R, PRMT1, PSMC1, PIK3CG, ADORA2A, FLT1, DPP8, DHFR, ESR1, PHOSPHO1, KAT2B, TRPA1, PSMC6, TSHR, MMP13, KCNJ11, TTR, C3AR1, F7, SIRT3, CACNA1C, POLK, AKR1C2, KLK7, PCSK6, AURKA, ABCC1, BRAF, DPP9, KIF11, BCL9, HSPB1, SLC47A2, HPN, DDR2, GRM4
Column: 12672_2025_3995_MOESM3_ESM.xlsx-Summary-Pharmaceutical_gene

Genes (348): GALR3, HDAC6, AKR1C3, PTK2, PDE7A, HSPA1A, ADRA2A, SIGMAR1, AKR1B1, CBR1, CHRNG, PPIA, ALK, PTGS2, NOD1, MCHR1, KDM4E, TAAR1, KDM4C, MMP12, MAOB, HGFAC, CDC7, CHRNB4, PARG, CYP1A2, SENP6, SENP1, ADCY10, TPMT, MDH1, LDLR, HDAC1, CHRNB1, PRKCE, UQCRB, PTGS1, TRPM8, ERCC5, AKR1C1, FFAR1, METAP2, PPIB, RAC1, RARB, OPRD1, NNMT, ERBB3, KDM6B, PARP15, FTO, SAE1, PTPN1, UTS2R, PPARG, CYP24A1, SLC22A2, IGF1R, CA13, NR1H3, RXRB, RARA, FDFT1, LDHB, CYP21A2, ERN1, TRPV1, CACNA1D, CASP9, CA12, PLAU, APAF1, PARP10, ALDH5A1, HTR2B, MMP13, TYRP1, HTR2A, STAT1, PDK4, PRKCZ, DRD2, AHR, AKR1C4, BCHE, COMT, GABRA6, HSD17B3, EGFR, PABPC1, P2RY12, ADORA2B, CHRNA7, ALOX5, GABRA4, ESRRA, GABRB2, TUBB1, AKR1B10, ABCG2, ESR2, GALE, APOBEC3A, CACNA1C, EP300, LCK, CDC25B, MAOA, GRM6, OPRM1, KDM3A, MB, HAO1, MAX, SLC22A12, BACE1, ADRA2B, PRNP, PLEC, HTR3A, KAT2A, RXRA, TBXAS1, CHRNA4, FOLH1, HTR1A, TACR2, ACR, HTR2C, PTGFR, NR4A1, LDHA, DHFR, ERCC4, CHRM2, HSD17B1, PHOSPHO1, CETP, ABCD2, CHRNB2, UBE2N, MGLL, DRD1, DPP4, CHRNA5, ELAVL1, CHRND, S1PR2, GRK6, POLA1, STS, KCNMA1, SLC6A2, AKR1C2, CELA1, PLA2G5, ESRRG, SRD5A2, PRSS1, CYP26A1, SRC, GSTM2, RXRG, POLB, PTGES, CA2, HIF1A, F2, SQLE, TAS2R14, HKDC1, PHLPP2, PARP1, SLC6A3, FABP3, PIN4, DAO, HDAC3, CHRM3, SLC22A8, CA1, ESRRB, PLA2G2D, F10, FABP4, NR1H2, RORC, CTDSP1, COXFA4, DNTT, PRKCG, SMAD3, MDM2, PLA2G2A, HCAR2, KDM6A, CA3, KLKB1, MDH2, NR4A2, PTPN2, GSK3A, ACHE, TLR9, CTRB1, PLA2G4A, THRA, SLC47A1, ADRA2C, CYP19A1, KAT2B, MCL1, DRD4, FYN, FEN1, CNR1, SERPINE1, THRB, LNPEP, FUT7, PPARA, TTR, TERT, CA7, NLRP1, PARP16, HSP90AA1, CYP2C9, HTR1B, CA5A, AXL, TYMS, ERCC1, GPER1, PDK3, TBXA2R, GSTP1, HSD11B1, TYR, MMP2, S1PR4, GABRB1, CDC25A, KLF5, CTSG, MITF, ESR1, DRD5, PPID, CA6, ERAP2, NR2E3, CTBP2, NMUR2, ALOX15, CES2, YARS1, GABRG2, IL2, XBP1, HTR1D, NQO2, HTR5A, CA14, ALPL, PRKCD, PCNA, CNR2, GPR55, CYP2C19, PRTN3, PGR, HRH3, SRD5A1, PRKCA, GFER, BCL2L1, CA9, PLA2G4B, TLR1, PRKCH, PTPRC, GLRA2, SHBG, PLIN5, DHODH, DRD3, PLG, NR3C1, GABRA5, ALB, ALDH2, SCN8A, RORA, ELANE, WDR5, SENP7, MMP9, DBF4, S1PR3, RBBP9, MET, MIF, FOS, OPRK1, KDR, DNMT1, GABRA2, CES1, KDM4A, PLIN1, GRM5, CYP26B1, GLB1, CDK1, HTR6, S1PR5, AURKB, RARG, FLT1, DUS3L, SHH, CA5B, SLC27A1, CLK1, SLC29A1, HNF4A, KCNK2, CA4, NEK2, CHRNA3, CXCL12, KIF11, ALOX12, RIPK2, CHRM1, LOXL2, NOS3, SCN3A, SLC6A4, DUSP3, GPR35, MYLK, ADORA3, SPR, KCNH2, AR, ABAT
Column: 12672_2025_3995_MOESM3_ESM.xlsx-Summary-Personal_Care_Productsgene

Genes (43): FASN, GALR3, PTPN2, NOS3, FYN, CLK4, LPAR3, RIPK2, NOS1, DUS3L, ATP4A, DDAH1, PTGS2, ABCG2, RORA, PTPRC, GSTO1, BRS3, PTK2, ATP4B, PDE3A, TNF, ADRA2B, CYP2D6, RAC1, HDAC1, GPR35, RET, STAT3, PHOSPHO1, CYP2C19, ROCK1, TRAP1, SYK, NOS2, F10, DRD3, SLC47A1, MAPT, ADORA3, CLK1, SLC22A2, AHR
Column: 12672_2025_3995_MOESM3_ESM.xlsx-omeprazole-Allgene

Genes (22): NOS3, PTPN2, HDAC1, NOS1, STAT3, CYP2D6, ATP4B, ATP4A, PHOSPHO1, FASN, PTPRC, NOS2, MAPT, PTGS2, DRD3, SYK, CYP2C19, SLC47A1, ADORA3, SLC22A2, ADRA2B, F10
Column: 12672_2025_3995_MOESM3_ESM.xlsx-omeprazole-Swiss

Genes (17): RAC1, ATP4A, GPR35, ROCK1, FYN, PTK2, RORA, GALR3, RET, PDE3A, AHR, CLK1, DUS3L, RIPK2, CLK4, TNF, ABCG2
Column: 12672_2025_3995_MOESM3_ESM.xlsx-omeprazole-TargetNet

Genes (122): AKR1C1, NR1H3, HMGCR, ACHE, ACP1, PTPRF, PPARG, HSD17B1, HSD11B1, SLC22A1, EBP, RORA, SLC6A4, PTPN1, RIPK2, POLB, PTGS1, ADORA3, PPARD, CES1, SRD5A1, FAAH, TNF, NR1I2, NPC1L1, SAE1, HAO1, TOP1, PGR, IDO1, CRYAB, FABP1, ADCY10, CACNA1C, GPBAR1, POLA1, NR3C2, TRPV1, SCD, CYP2C19, PRKCA, PPARA, SLC6A3, PLA2G1B, CHRM2, ATP12A, SERPINA6, HSD17B7, AR, GLUL, NR1H4, HSD17B2, SREBF2, CNR1, PTGER2, GABRD, FDFT1, SHBG, CD81, GPER1, PTGER1, HSD3B1, FABP4, RORC, PTGES, PTGIR, ESR2, PTGER4, NR1I3, PTPN11, CASP9, DHCR24, PDE4D, SLC22A3, TRPA1, LTB4R, ABCC4, PTPN6, PTPN2, GABRB2, FABP5, IL6, SIGMAR1, CYP51A1, HSD17B3, CYP17A1, FNTA, FNTB, BCHE, CES2, TOP2A, ADAM17, PRKCH, S1PR2, G6PD, CDC25A, CYP19A1, NOS2, RASGRP3, UBA2, HSD11B2, CDC25B, AKR1B10, SLC6A2, ITGAL, BACE1, FFAR1, ALOX5, CCR5, PTGS2, FGF2, STS, SRD5A2, AKR1C2, ESR1, PREP, NR3C1, CTSD, MAPK3, FABP3, AKR1C3, TERT
Column: 12672_2025_3995_MOESM3_ESM.xlsx-testosterone-Allgene

Genes (102): TOP2A, PTPN6, SREBF2, SIGMAR1, BACE1, SLC6A3, SLC6A4, ACHE, PPARD, AKR1C1, PREP, FABP4, ADAM17, CYP51A1, PPARG, GLUL, CYP17A1, UBA2, NR1I3, TERT, CDC25B, PTGER1, RORA, SLC6A2, PRKCA, NR1H4, AKR1C2, LTB4R, PTGES, CTSD, NR1H3, SRD5A2, NR1I2, FNTA, SERPINA6, CNR1, ALOX5, CYP2C19, PGR, HSD17B3, CYP19A1, G6PD, PRKCH, PTPN11, RASGRP3, POLB, PPARA, PTPRF, HSD11B2, FFAR1, CES1, HAO1, BCHE, PTGER2, CCR5, GPBAR1, PTPN2, PTGIR, SRD5A1, AKR1B10, ACP1, SHBG, SCD, PTGS1, TRPV1, SAE1, PLA2G1B, TOP1, FDFT1, TNF, FABP5, ITGAL, NPC1L1, ATP12A, PTGS2, NR3C2, ESR2, NR3C1, PTGER4, HMGCR, FABP3, AKR1C3, CES2, HSD11B1, RORC, ADORA3, CDC25A, ESR1, IDO1, PTPN1, MAPK3, FAAH, CHRM2, HSD17B2, FABP1, PDE4D, FNTB, TRPA1, NOS2, AR, IL6, CD81
Column: 12672_2025_3995_MOESM3_ESM.xlsx-testosterone-Swiss

Genes (41): RORA, ESR2, HSD17B3, DHCR24, NR1H3, PGR, NPC1L1, SLC22A3, GABRB2, CRYAB, NR1I2, STS, SERPINA6, SHBG, EBP, G6PD, FGF2, ADCY10, HSD3B1, SRD5A2, HSD11B2, CYP17A1, NR3C1, GPER1, CACNA1C, AR, IL6, SIGMAR1, SLC22A1, POLA1, NR3C2, GPBAR1, ESR1, CYP19A1, HSD17B7, SREBF2, ABCC4, SRD5A1, GABRD, HSD17B1, GLUL
Column: 12672_2025_3995_MOESM3_ESM.xlsx-testosterone-SEA

Genes (60): MAOA, MT-CO2, HTR2C, RIPK2, DRD5, PTGES, CCNC, EPHX2, MAOB, DUS3L, ADRB1, PTGER3, ADORA3, PLA2G4B, AHR, FABP1, HTR2A, PTGDR2, HSD11B1, TAS1R1, PRTN3, MCL1, FABP2, CTSG, PPARA, GRM6, SLC6A3, CASP9, CNR1, PPID, MIF, PTGDR, PTGFR, ADRB2, PPARG, SCN4A, PIN4, RORA, TLR9, TBXA2R, TERT, PLIN1, GRB2, PTGER2, PTGER1, CPT1A, PPARD, HTR1D, ADRB3, NOS3, TBXAS1, ELANE, S1PR4, CNR2, CCR1, GPR35, HTR1B, S1PR2, PPIB, TAS1R3
Column: 12672_2025_3995_MOESM3_ESM.xlsx-Clofibrate-Allgene

Genes (34): TBXA2R, ADRB3, HSD11B1, HTR1D, PTGER1, ADRB2, PPARA, SCN4A, MAOB, GRB2, TBXAS1, TAS1R3, CPT1A, EPHX2, FABP2, FABP1, HTR2C, SLC6A3, PTGDR, HTR2A, PPARD, PTGFR, MAOA, PLA2G4B, HTR1B, PTGER3, TLR9, ELANE, PPARG, PTGER2, ADORA3, PTGDR2, TAS1R1, ADRB1
Column: 12672_2025_3995_MOESM3_ESM.xlsx-Clofibrate-Swiss

Genes (124): ADCY10, GRIN1, ADORA3, CYP27A1, KDR, STS, FYN, NR3C2, ABCG2, HSD17B2, ESR2, SULT1E1, AR, SLC22A3, PTGFR, DRD5, SRD5A1, PPARG, CYP24A1, TYR, GPER1, PTGES, DRD2, SRD5A2, MAOB, HTR6, CYP19A1, HDAC3, MMP15, TUBB2B, OPRK1, PPARD, GPR55, HTR2B, CA1, AKR1C3, HDAC4, BCL9, ALK, CA2, NR1H3, HTR7, NR1I3, NR1I2, TERT, HDAC6, TADA2B, NR3C1, DRD4, PTK2, CNR1, CYP1B1, NR1H2, LTB4R, NQO2, OPRM1, TACR2, POLB, PGR, MMP26, MIF, DRD3, SERPINA6, DRD1, SLC22A2, RXRA, KAT2B, ALOX5, ALOX15, GRIN2B, SLCO1B1, CA4, GPR18, ADRA2A, CNR2, HSD11B1, SIGMAR1, HTR2C, ACHE, COMT, SRC, G6PD, ADRA2C, HDAC8, SLC6A2, HSD17B3, RXRG, SLC6A3, RXRB, CA9, SLC22A1, CA6, CHRM2, OPRD1, KCNH6, EP300, IGF1R, SHBG, ABCC1, SLC6A4, ESR1, ATP12A, POLA1, ALOX12, ALOX5AP, CDK1, CHRM1, HTR1A, ABCC4, ADRA2B, ADRB3, ESRRA, MMP16, HDAC2, MAOA, GRIN2A, HSD17B1, ESRRB, CHRM3, PTGS2, PLA2G2A, TTR, HTR1B, SAE1
Column: 12672_2025_3995_MOESM3_ESM.xlsx-estrone-Allgene

Genes (101): CA4, ALK, HSD17B3, ESR1, ESR2, POLA1, KDR, MAOB, NR3C1, CA1, GRIN1, COMT, PPARD, OPRM1, CHRM3, SLC6A4, SHBG, SLC6A2, HTR7, HDAC4, OPRD1, CA6, HTR1B, GPR18, SLC22A2, HDAC3, GRIN2B, HDAC6, EP300, ADORA3, ADRA2C, ACHE, CA2, TTR, ALOX12, NR1I3, CYP27A1, LTB4R, POLB, CA9, PTGFR, HTR6, PPARG, SRD5A1, DRD1, RXRA, SRD5A2, IGF1R, HTR2C, HSD11B1, SLC6A3, HTR1A, PLA2G2A, CNR2, OPRK1, CYP19A1, ADCY10, AR, CHRM2, PTGS2, NR1H2, PTGES, SRC, NQO2, CDK1, ESRRA, RXRB, TYR, ADRA2A, STS, HDAC2, DRD2, HTR2B, HDAC8, FYN, RXRG, ADRB3, AKR1C3, ALOX5, DRD4, NR1H3, ALOX5AP, SAE1, ADRA2B, ALOX15, PGR, HSD17B2, SIGMAR1, GPR55, HSD17B1, CNR1, TACR2, DRD3, GRIN2A, CYP24A1, KAT2B, CHRM1, PTK2, GPER1, MAOA, ESRRB
Column: 12672_2025_3995_MOESM3_ESM.xlsx-estrone-Swiss

Genes (42): ESR2, PGR, SLC22A1, DRD2, SULT1E1, SRD5A1, MMP16, NR1H2, CYP19A1, G6PD, SHBG, ESRRB, HSD17B3, ABCC4, OPRD1, SLCO1B1, ABCC1, SLC6A4, KCNH6, SLC22A3, HTR2B, GPER1, NR1H3, NR3C1, SERPINA6, ESR1, BCL9, ADCY10, MMP15, OPRK1, ESRRA, SRD5A2, MMP26, ALOX15, CYP1B1, ATP12A, ABCG2, OPRM1, TUBB2B, AKR1C3, HSD17B1, NR1I2
Column: 12672_2025_3995_MOESM3_ESM.xlsx-estrone-SEA

Genes (105): SLC29A1, CDK2, TNFRSF1A, NOS2, TUBB1, ZAP70, CCNE1, UPP1, S1PR2, NTRK1, STAT6, PDE10A, ACVR1, BACE1, MAPK10, F2R, PTK2, MAPK1, PNP, CCND1, CLK1, JAK1, CCNB1, RAC1, TYK2, DHFR, ABL1, GAK, NR3C1, EPHA5, PDGFRB, NFATC1, CTSB, TLR9, BTK, KCNH2, CYP2C19, DRD5, CDK4, AHR, KIT, HDAC2, PDE2A, PTAFR, HDAC3, NTRK2, PDE3A, P2RX2, PDPK1, HTR2A, TAAR1, KDR, AXL, MERTK, MAPK9, FLT3, JAK2, RET, NUDT1, INSR, PDE3B, MAP3K11, DRD1, MAOA, TKT, CYP19A1, MAPK14, CYP17A1, CRHR1, CDKN1A, HSP90AB1, MAP4K4, MAPK11, TUBB2B, HDAC1, SRC, DPYD, CBR1, GSK3B, TYMP, TYRO3, LCK, PDE7A, RIPK2, CDK1, IGFBP5, RORA, ABCB1, NEK2, PDE5A, ROCK1, FGFR1, ACACB, HDAC6, TUBA1A, COXFA4, NTRK3, NR3C2, CTSL, APP, PDE4A, HTR2C, BCL2L1, LTB4R, CSF1R
Column: 12672_2025_3995_MOESM3_ESM.xlsx-trimethoprim-Allgene

Genes (71): BCL2L1, TUBB1, ABL1, CYP2C19, CBR1, MAPK10, HDAC2, F2R, MAOA, MAPK1, TYMP, CDK4, CTSB, BACE1, ACACB, HDAC1, KIT, KDR, CRHR1, NR3C1, CDK1, GAK, MERTK, CCNB1, EPHA5, CCNE1, CDK2, TYRO3, MAPK14, PDE3B, APP, HSP90AB1, SRC, GSK3B, DHFR, DPYD, HTR2C, UPP1, NTRK3, PDE4A, LTB4R, MAPK11, PDE3A, HDAC3, NTRK2, BTK, MAPK9, KCNH2, FGFR1, MAP4K4, PDE5A, LCK, MAP3K11, HTR2A, PDGFRB, CTSL, NTRK1, CCND1, AXL, CYP17A1, PDE2A, INSR, ABCB1, FLT3, CSF1R, PDE10A, HDAC6, STAT6, NR3C2, PNP, CYP19A1
Column: 12672_2025_3995_MOESM3_ESM.xlsx-trimethoprim-Swiss

Genes (20): P2RX2, TUBA1A, NEK2, TUBB1, TUBB2B, DHFR, NUDT1, PDPK1, PDE10A, PDE3B, PTAFR, NFATC1, SLC29A1, TNFRSF1A, CDKN1A, COXFA4, TKT, ACVR1, MAP3K11, IGFBP5
Column: 12672_2025_3995_MOESM3_ESM.xlsx-trimethoprim-SEA

Genes (24): NOS2, TYK2, RIPK2, PDE2A, PDE4A, TLR9, RORA, CLK1, RAC1, JAK1, S1PR2, TAAR1, DRD5, PDE7A, JAK2, ROCK1, PDE3A, PTK2, AHR, DRD1, RET, SRC, DHFR, ZAP70
Column: 12672_2025_3995_MOESM3_ESM.xlsx-trimethoprim-TargetNet

Genes (109): CCR2, RPS6KA2, KCNB2, AURKA, CA12, PARP2, S1PR2, CA7, F3, OPRK1, KCNK3, PGGT1B, CXCR2, PTGES, F9, ERAP1, SRC, S1PR4, PRKCE, KIT, L3MBTL3, LDLR, CHEK1, LCK, ADRA2C, GRM4, PTGS1, KDM1A, PRKG1, RCOR1, ADORA2A, ACACB, CNR1, CREBBP, EPHX2, TACR1, OPRM1, RPS6KB1, ACHE, ITGA2B, ADRA1A, BACE2, PYGL, KCNJ11, PLAT, MAPK14, CA4, HSD11B1, F10, TAAR1, ITGA2, ADRA1D, CSF1R, TACR2, EPHA3, FOLH1, PLAU, CHRM2, BACE1, MCHR1, BCL2L1, KCNH2, KIF11, PARP1, SIGMAR1, KDR, FRK, REN, ITGB1, MAPK11, PPARA, CA2, MAOA, PKN2, CNR2, CA1, MLYCD, PTGDR2, TRPA1, ITGA4, PLG, HDAC1, FNTA, S100B, LNPEP, CTSD, BTK, PTGER4, PARP10, F7, RAF1, HDAC6, TRPM8, DRD2, OPRD1, ITGB3, ABL1, BRAF, ROCK2, ERAP2, F2R, F2, HSD17B1, EGFR, CHRM3, CA9, L3MBTL1, HDAC8, AKR1B1
Column: 12672_2025_3995_MOESM3_ESM.xlsx-iopamidol-Allgene

Genes (105): ADRA1D, BTK, F9, S1PR4, RCOR1, F2, GRM4, KCNB2, AURKA, BACE1, PRKG1, ITGB3, KCNK3, HDAC1, LCK, PKN2, TRPM8, KCNH2, BRAF, PPARA, ROCK2, PTGDR2, DRD2, ABL1, OPRM1, PGGT1B, S100B, MCHR1, LDLR, KCNJ11, PLG, TRPA1, KIF11, PARP10, EPHX2, TACR1, ACACB, F2R, LNPEP, CA4, BCL2L1, BACE2, F10, KDM1A, PARP2, HSD11B1, PLAU, L3MBTL1, ACHE, KIT, ITGA2, CHRM3, L3MBTL3, F7, OPRK1, SRC, REN, CHEK1, RPS6KB1, CREBBP, CNR2, TAAR1, AKR1B1, MAOA, MLYCD, PTGS1, FRK, EGFR, ERAP2, CA12, HDAC6, CA1, F3, PRKCE, PARP1, PTGER4, ADRA1A, CNR1, HSD17B1, RPS6KA2, RAF1, CA9, TACR2, CCR2, CTSD, OPRD1, MAPK11, CHRM2, CA2, EPHA3, MAPK14, ITGA4, ADORA2A, ITGB1, ITGA2B, SIGMAR1, PLAT, HDAC8, ADRA2C, KDR, CSF1R, PTGES, ERAP1, FNTA, CA7
Column: 12672_2025_3995_MOESM3_ESM.xlsx-iopamidol-Swiss

Genes (109): DRD4, GLP1R, PTGES, ITGA2, DRD3, L3MBTL3, PRKCE, HSD17B1, BACE1, L3MBTL1, FASN, OPRM1, HDAC8, SIGMAR1, S100B, ERAP2, MLYCD, HDAC1, MAPK14, ERAP1, LNPEP, EZH2, F10, REN, F7, EPHX2, TAAR1, HDAC6, SLC6A4, AVPR1A, PARP1, MAPK11, ITGB3, PDK1, ABL1, OPRD1, CCR2, ACHE, MCHR1, FRK, OPRK1, PTGIR, F9, PRKG1, F2R, KDR, KCNB2, SCD, CCR5, CHEK1, LDLR, LCK, EPHA3, S1PR1, ITGA2B, SRD5A1, PPARG, SRD5A2, CDC25B, FOLH1, ROCK2, PLIN5, CNR1, AURKA, BACE2, KCNH2, NR1H4, DNMT1, SRC, ITGB1, AVPR2, MAP2K1, S1PR2, HSD11B1, CNR2, HPN, GIPR, DPP4, CHRM2, PARP10, SLC6A3, PPARA, ACACB, AKR1B1, ADRA2C, ADRA1D, KIT, TACR2, F2, PTGDR2, TLR9, PKN2, ITGA4, CHRM3, TP53BP1, RPS6KA2, GCGR, CTSD, RHOA, EGFR, CSF1R, F3, DRD2, ST14, BCL2L1, TACR1, HGFAC, SLC6A2, ADRA1A
Column: 12672_2025_3995_MOESM3_ESM.xlsx-iohexol-Allgene

Genes (103): MAPK14, NR1H4, EPHX2, SRD5A2, S100B, ERAP2, PARP1, EZH2, BACE2, LCK, AVPR1A, PTGDR2, F9, AVPR2, EGFR, ITGA4, MAPK11, ACHE, L3MBTL3, DPP4, PTGIR, PRKG1, ITGA2B, CCR5, F2R, SRC, L3MBTL1, S1PR1, SLC6A2, ITGA2, MLYCD, KCNB2, AKR1B1, HDAC1, PDK1, SCD, BCL2L1, SLC6A4, FRK, ADRA2C, CNR2, HGFAC, ADRA1D, PPARA, HSD17B1, ABL1, CHEK1, GCGR, PARP10, RPS6KA2, CHRM3, TACR1, CSF1R, KDR, MAP2K1, OPRD1, TACR2, F3, HSD11B1, ST14, DRD4, DRD3, AURKA, F7, PKN2, OPRK1, ACACB, DRD2, ROCK2, HDAC8, RHOA, F10, TP53BP1, OPRM1, TAAR1, KCNH2, PTGES, CNR1, LNPEP, CCR2, SIGMAR1, CTSD, SRD5A1, PPARG, F2, PRKCE, ADRA1A, ITGB3, CHRM2, ERAP1, GLP1R, BACE1, LDLR, EPHA3, HDAC6, GIPR, KIT, SLC6A3, MCHR1, REN, ITGB1, FASN, HPN
Column: 12672_2025_3995_MOESM3_ESM.xlsx-iohexol-Swiss

Genes (109): ITGA2B, PTGIR, HTR1A, DRD2, PRSS1, DRD3, KCNB2, MAOA, REN, RCOR1, HTR7, OPRD1, AHR, ITGB1, GLP1R, S1PR1, PARP10, L3MBTL3, CHRM2, ADRA2C, ACHE, F10, CNR2, BCL2L1, MCHR1, FOLH1, ITGA4, F7, ADRA1D, F2R, SYK, KIF11, HDAC8, CNR1, AURKA, AVPR1A, NR1H3, HSPB1, PTGDR2, AKR1B1, TACR1, HDAC1, ACACB, LDLR, MAP2K1, AVPR2, PDK1, CTSD, CHRM3, F9, ROCK2, DPP4, SRC, PGGT1B, LCK, BACE2, EPHA3, PPARA, GCGR, S100B, HSD17B1, KDM1A, ITGB3, ITGA2, RPS6KA2, HPN, FNTA, PKN2, PRKCE, FASN, ST14, ABL1, S1PR2, LNPEP, ADRA2B, KDR, ERAP2, L3MBTL1, DRD4, DNMT1, HDAC6, FRK, TAAR1, NR1H2, DDR2, BACE1, OPRM1, TACR2, HSD11B1, EPHX2, PPARG, PRKG1, SERPINE1, PARP1, MAPK11, GIPR, OPRK1, EGFR, CSF1R, ADRA1A, PTGES, ERAP1, CCR2, SCD, F3, MAPK14, AR, KIT, RPS6KB1
Column: 12672_2025_3995_MOESM3_ESM.xlsx-iopromide-Allgene

Genes (103): F9, F2R, GIPR, HTR7, MCHR1, ROCK2, AR, PGGT1B, ERAP1, GCGR, L3MBTL1, HDAC8, EPHX2, KDR, ADRA1D, HPN, LNPEP, LDLR, PTGDR2, HSPB1, HSD11B1, CHRM2, PRSS1, CTSD, PPARA, AVPR1A, AVPR2, OPRM1, CNR2, ACHE, AKR1B1, RPS6KA2, CCR2, ABL1, L3MBTL3, S100B, BACE2, ERAP2, CNR1, CSF1R, KDM1A, FRK, KIT, ITGB1, DPP4, FASN, ITGA2B, ITGB3, MAPK14, TAAR1, BACE1, MAPK11, HDAC1, ADRA2B, DDR2, ITGA2, NR1H3, AURKA, ADRA2C, PRKCE, DRD4, PDK1, ACACB, ADRA1A, PTGIR, RCOR1, REN, PKN2, TACR1, FNTA, ITGA4, KIF11, MAP2K1, PARP10, SRC, DRD3, PARP1, MAOA, HDAC6, GLP1R, CHRM3, SERPINE1, LCK, PTGES, SYK, DRD2, RPS6KB1, ST14, SCD, HSD17B1, HTR1A, PRKG1, PPARG, OPRK1, OPRD1, TACR2, NR1H2, EGFR, S1PR1, F10, KCNB2, EPHA3, BCL2L1
Column: 12672_2025_3995_MOESM3_ESM.xlsx-iopromide-Swiss

Genes (107): CYP19A1, RASGRP3, ADORA1, PTGER2, FAAH, METAP2, CTRC, LANCL2, POLA1, PRKCG, ALOX5, SLCO1B1, HMGCR, AKR1C2, TRPV4, SERPINA6, IL1B, HSD17B2, FNTB, SRD5A2, DNTT, CXCR1, HDAC1, BCHE, TTL, IKBKB, IARS1, OPRK1, PCSK7, FNTA, PRKCE, HTR1A, GLRA2, SLC6A3, NLRP3, CYP17A1, GLI1, PGR, F2, NOS2, HSD11B1, PTGS2, TLR9, TOP2A, PTGES, PDCD4, PRKCA, EDNRA, CES2, CHRM3, ABCB1, PPP1CC, HSD11B2, GSK3B, TBXA2R, CNR1, HDAC6, ICAM1, PGGT1B, PRKCH, ATP2A1, PRKCB, SHBG, POLB, AR, NR3C1, NR3C2, EBP, LSS, EPAS1, ITGAL, PLA2G2A, TERT, NR1H3, ITGB2, CYP3A4, F2RL1, PTPN1, JUN, AKR1C3, DRD2, TNF, PPARG, VAV1, PREP, HDAC2, PDE4D, PTGIR, ACHE, SLC6A2, VDR, SIGMAR1, CHRM2, PRSS1, PTPN2, PTPN11, PPP2CA, TACR2, AKR1C1, PTGER4, CHRM1, CYP2C19, CNR2, PRKCD, SF3B3, BCL2L1, PRKCQ
Column: 12672_2025_3995_MOESM3_ESM.xlsx-simvastatin-Allgene

Genes (101): GLI1, IL1B, TOP2A, PTPN11, PRKCB, PRSS1, PTGS2, PTGER4, TNF, EBP, PRKCH, VDR, TLR9, CHRM2, LANCL2, HSD11B2, FNTA, TRPV4, HTR1A, CTRC, TTL, ADORA1, CXCR1, NOS2, SRD5A2, PLA2G2A, PRKCQ, BCL2L1, DRD2, HMGCR, PREP, FAAH, METAP2, EDNRA, F2, ATP2A1, LSS, NR1H3, PRKCD, HDAC6, PGGT1B, EPAS1, SHBG, OPRK1, PDE4D, NR3C1, POLA1, CHRM3, AKR1C2, CNR1, CYP17A1, AKR1C3, HSD11B1, HDAC2, SIGMAR1, ACHE, PPP1CC, CHRM1, HSD17B2, PGR, AKR1C1, F2RL1, IARS1, PDCD4, JUN, PTGIR, PTGER2, PRKCG, NR3C2, POLB, ALOX5, PTPN2, PRKCA, PTPN1, TACR2, PCSK7, FNTB, IKBKB, SLC6A3, GLRA2, CYP2C19, SERPINA6, PTGES, PRKCE, CES2, AR, PPP2CA, CNR2, TERT, NLRP3, SF3B3, ABCB1, CYP19A1, RASGRP3, DNTT, SLC6A2, GSK3B, VAV1, TBXA2R, HDAC1, PPARG
Column: 12672_2025_3995_MOESM3_ESM.xlsx-simvastatin-Swiss

Genes (8): ITGB2, CYP3A4, ITGAL, ABCB1, HMGCR, BCHE, SLCO1B1, ICAM1
Column: 12672_2025_3995_MOESM3_ESM.xlsx-simvastatin-SEA

Genes (70): ESR2, ADRA1A, HNF4A, NR1H2, KCNK2, HTR2B, CYP26B1, ESR1, SLC6A4, RARG, TADA2B, HTR2C, HTR1B, POLA1, PTGS2, DRD1, RARA, NR3C1, CASP9, RXRB, EPHX1, HTR1D, RARB, HTR7, TERT, YWHAG, HRH1, ADRA1D, UTS2R, ADRB1, TADA2A, SLC5A1, PTPRF, SLC6A2, NOS3, SCN9A, HTR1A, TACR3, SIGMAR1, PLAU, CDC25B, NR1H3, SLC6A3, KCNH2, HTR2A, ADRA2B, SLC5A2, VDR, PTGES, SLC5A4, KCNJ1, DRD2, DRD3, CCR2, FFAR1, NOS2, S1PR2, DRD5, RXRG, RIPK2, CYP26A1, ADRA2C, TACR1, GCGR, RXRA, AHR, ADRA1B, PNMT, ADRA2A, REN
Column: 12672_2025_3995_MOESM3_ESM.xlsx-galaxolide-Allgene

Genes (59): HTR2C, EPHX1, SLC5A1, KCNJ1, PLAU, YWHAG, RXRB, HTR1D, SLC6A4, VDR, RARB, RARG, DRD1, DRD3, RXRG, POLA1, HTR2B, CYP26B1, PTGS2, HTR7, ESR2, CDC25B, SLC5A2, CCR2, PTGES, RXRA, GCGR, HRH1, NR1H3, ADRA2C, NR3C1, DRD2, SLC5A4, HNF4A, SCN9A, SLC6A3, CYP26A1, TACR1, SIGMAR1, HTR1B, HTR1A, KCNH2, ADRA1D, REN, FFAR1, UTS2R, TACR3, RARA, ADRA2A, NR1H2, ADRB1, PTPRF, ADRA1B, SLC6A2, ADRA1A, KCNK2, ESR1, ADRA2B, HTR2A
Column: 12672_2025_3995_MOESM3_ESM.xlsx-galaxolide-Swiss

Genes (64): TERT, TTR, EGFR, FLT1, HTR6, CA12, F10, CA7, ADRA2A, CXCL12, CNR2, MAOB, CBR1, DRD5, NR2E3, HTR1B, DRD1, DUS3L, S1PR4, MIF, DRD3, TPMT, MAOA, CA14, CNR1, AR, BACE1, F2, GALE, SLC6A4, PARG, KCNH2, NOS3, ADRA2C, SLC6A2, HTR1D, ERN1, TLR9, OPRK1, THRA, HTR2A, PPARA, SLC6A3, THRB, TACR2, MCL1, ADORA3, ADRA2B, CA2, ERCC1, MDM2, HTR2C, ABCD2, ABCG2, CA9, HSP90AA1, PDE7A, ERCC4, KCNMA1, HTR1A, AKR1B1, RIPK2, AHR, RAC1
Column: 12672_2025_3995_MOESM3_ESM.xlsx-triclosan-Allgene

Genes (42): PDE7A, HTR1A, ADRA2B, MAOA, KCNH2, THRB, SLC6A2, BACE1, FLT1, TACR2, GALE, F2, ADRA2A, MAOB, CA7, ADORA3, AR, TTR, THRA, TPMT, SLC6A3, HSP90AA1, AKR1B1, HTR6, CA14, HTR1D, PPARA, F10, ERN1, CA9, ADRA2C, HTR2C, SLC6A4, HTR1B, DRD1, CBR1, AHR, CA2, CA12, HTR2A, OPRK1, DRD3
Column: 12672_2025_3995_MOESM3_ESM.xlsx-triclosan-Swiss

Genes (11): TTR, ERCC1, SLC6A4, CBR1, HSP90AA1, CXCL12, SLC6A2, KCNMA1, S1PR4, PARG, ERCC4
Column: 12672_2025_3995_MOESM3_ESM.xlsx-triclosan-SEA

Genes (64): RIPK2, CTSG, HDAC1, FLT3, AHR, FLT1, SNCA, DDX3X, ELANE, PDGFRB, APP, NOS1, CMA1, RAC1, IMPDH2, GRIN2B, PPIA, MAOB, RET, PLK4, CTRC, MTNR1A, P2RX3, KDR, GRIN1, AADAT, KIF11, NOX1, GPR35, TAAR1, CDC25B, EBP, TERT, S1PR2, MMP2, TLR9, HDAC8, P2RX1, CASP9, DRD5, MTNR1B, MMP1, RAPGEF4, PTPRC, NR1H2, TGM2, MGLL, HSD17B3, BCHE, PRKCQ, NOS3, GRIN2A, P2RX4, MIF, GRM4, NR1H3, RORA, SIGMAR1, MAPT, MMP9, DUS3L, KYAT3, RELA, F2
Column: 12672_2025_3995_MOESM3_ESM.xlsx-carbamazepine-Allgene

Paper: PMC12638549 (part 1 of 2)
